Paper: PMC13658046
Gene lists read by software from the paper's tables and supplementary files (Rummagene). Names were converted to human gene symbols, whatever the organism studied; row order is not kept.

Column: v1.xml-TABLE_1-Gene
Genes (21): IDUA, HGSNAT, FKBP14, WDR45, HFE, FBXL4, SGSH, SLC37A4, GLA, GBA1, MMUT, ABCD1, GAA, PPTC7, GUSB, IDS, SERPINA1, G6PC1, NPC1, GALNS, ARSB
